Source: Rummagene, which extracts columns of genes from supplementary tables. Genes are given as human symbols even where the study used another organism, and not in the table's order.

Genes (14): RPS23, RPS24, RPS25, RPS20, RPS21, RPS17, RPS15, RPS18, RPS5, RPS26, RPS16, RPS19, RPS13, PSMD1
Column: ijerph-19-09553.nxml--Code
Caption: Sectors and their corresponding codesS1S2S3S4S5S6S7S8S9S10S11S12S13S14S15S16S17S18S19S20S21S22S23S24S25S26

Paper: PMC9368092
